Paper: PMC8919115
Source: Rummagene, which extracts columns of genes from supplementary tables. Genes are given as human symbols even where the study used another organism, and not in the table's order.

Column: NPR2-42-32.nxml--Protein_Symbol
Caption: and proteins in mouse brain lysate using clozapine conjugates linked with polyproline rods (Figure **1**)  List of clozapine/olanzapine‐binding proteins identified in this study. Checkmarks indicate detection as clozapine‐ or olanzapine‐binding protein. The numbers of the bands containing each protein are shown in correspondence with the electrophoresis images in Figure 1CACAT1ACO2ACTBACTG1ALDH2APOA1APOEARF1ATP5A1ATP5BATP6V1B2ATP6V1C1CD81CFL1DPYSL2DYNC1LI1ECI1EEF2ENO1ENO2FSCN1GAPDHGDI1GFAPHSD17B10HSP90AB1HSPA5HSPA8IDH3BMDH2NCDNNSFPGK1PPP2R1APSMD2RAB3ARAB6ARAB6BTPI1TUBA1ATUBA1BTUBB2ATUBB3TUBB4BTUBB5VCP
Genes (46): PPP2R1A, ENO2, CD81, GAPDH, PSMD2, RAB6B, DYNC1LI1, ACO2, ATP6V1C1, ATP5F1A, ENO1, ATP5F1B, HSP90AB1, TUBB4B, MDH2, NSF, ACTG1, EEF2, RAB6A, HSD17B10, ECI1, IDH3B, RAB3A, NCDN, TUBA1B, TUBB3, ATP6V1B2, TUBA1A, TPI1, ACAT1, GFAP, TUBB, HSPA8, GDI1, ALDH2, CFL1, DPYSL2, HSPA5, APOA1, ACTB, FSCN1, ARF1, PGK1, TUBB2A, VCP, APOE
